Paper: PMC10821563
Gene lists read by software from the paper's tables and supplementary files (Rummagene). Names were converted to human gene symbols, whatever the organism studied; row order is not kept.

Column: 13036_2024_Article_406.nxml-Table_1-Run
Genes (10): F12, F5, F2, F8, F9, ATP5PF, F7, F10, F11, F3
